Source: Rummagene, which extracts columns of genes from supplementary tables. Genes are given as human symbols even where the study used another organism, and not in the table's order.

Genes (649): BICD2, RAD51, LMNA, IGHMBP2, ABCA3, EFTUD2, CHD3, AIFM1, SLC25A13, ATP7A, TSHR, DVL1, PPP2R5D, FOXF1, TLK2, ESPN, BAG3, NCOA6, POLR2A, EYA1, NEBL, FGF12, TUBB3, RASA1, LARS1, PQBP1, TSC2, HNF4A, SBDS, NF1, IL10RA, ACAN, COL11A1, RERE, DNASE1, TRAF7, POGZ, NIPA1, MID1, DUOX2, DCDC2, AGXT, CYP17A1, LIPH, AP4S1, SCN4A, ARSL, APC, CDK19, DLG4, ACTA1, COL4A1, SMAD3, SETBP1, PIK3R2, CBL, OTUD7A, ERCC8, NOTCH3, COL4A2, TUBGCP6, EHMT2, ARID2, TP63, AARS2, DYSF, SON, ITPR1, COMP, MAP3K7, VAV1, KMT2D, MECP2, COL5A1, COL2A1, FLCN, TRPC6, CAV3, NEB, SCN9A, KCNH2, SPAST, MYH2, SPINK5, TBR1, KCNMA1, BRAF, PPP3CA, SMARCB1, RPS6KA3, PPM1D, MBD5, AHDC1, WDR26, ACTL6B, NSD2, RBM10, TFE3, MSL3, APTX, NOD2, DNM1L, EIF2B2, MAN1B1, SETX, GABRA1, CHD2, TAB2, SPTBN4, LDLR, CIC, AKT1, CBS, SMS, SCN1A, COL4A5, ACVRL1, SMAD4, SCN11A, CFB, FZD4, GMNN, SLC26A2, ATP6V1B1, KY, GBA2, COL1A1, PTCH1, ARSA, COL1A2, ZSWIM6, TFAP2A, CSNK2B, NOTCH1, LSR, SYT1, GCH1, ACSF3, PRG4, NBAS, SETD5, EDNRB, PUF60, EIF2S3, KMT2E, NTRK1, COL6A2, RTEL1, OGT, HUWE1, CCND2, SKI, MEFV, NSF, MOCS1, ATP1A3, MED12, CEP290, NR1H4, PAX3, NLRC4, FH, IFIH1, SLC33A1, RARB, TRIO, FGFR1, CLCN1, PLCB4, USP7, MED13, ATP2A2, CHST14, MYH3, DHDDS, PIGW, ERLIN2, ATL1, EDA, RRM2B, SFTPA2, TUBB2A, GUSB, BBS1, SIX1, COL6A3, NT5E, NPC1, CDC42, LARS2, LTBP4, RYR1, COL11A2, GRIN1, L1CAM, CRYAB, AP3B1, B3GALT6, AMER1, CLCN5, RANBP2, EYS, LDB3, SMARCA4, TAF1, CTNND2, MSH6, MAP1B, COL7A1, KIF7, FCSK, CACNA1S, CHD7, ACTB, GLRA1, SALL1, MPZ, ARID1B, SCN8A, COL5A2, ARX, RPS19, HKDC1, CREBBP, PARN, KANSL1, MMP2, TNXB, MORC2, TBX1, BCOR, FKTN, SLC22A12, SERPINA7, SLC1A2, ATP6V0A2, SYNJ1, DTNB, COA7, TRIP12, ATP6V0A4, ABCB4, FOXC1, SGCE, GRIN2A, EBF3, PTEN, ATAD3A, CPLANE1, ADAT3, NFIX, BBS4, DYNC2H1, SMC3, CYFIP2, ATM, ZMYND11, PROC, BRF1, KRAS, SMARCA2, NARS2, SOX5, TH, TRIT1, UBTF, WFS1, CTBP1, NONO, TMEM67, RORA, SLC13A5, SETD2, CPT2, PTH1R, BBS7, ANTXR2, FGG, POLD1, STAT3, TGM1, TGFB1, GLI3, PLA2G6, SPTB, TNFRSF13B, CUL3, GJB1, ATP6V1B2, IARS2, ALDH3A2, MTOR, ATRX, RRAS2, TMEM107, SYNGAP1, CAMK2A, ARID1A, CTNS, NEXMIF, GPD1, ANKRD11, HDAC4, TGFBR1, TFG, NFKB1, SOX9, SLC4A1, GCK, RAF1, KDM5C, SOD1, GATA6, TCF4, KRIT1, CTNNB1, CSNK2A1, DNMT3A, CHD8, ACO2, MAPK8IP3, KMT2A, TUBB, RMP64, DCX, AR, RAI1, HECW2, JAG1, PYCR2, KCNQ2, ELN, KIF6, SACS, SOX4, ZC4H2, ANO5, CAMK2B, ASXL3, ALG11, PBX1, GRIN2B, MYH9, POLR3A, LZTR1, ARCN1, ETV6, EDN3, GNB1, SLC25A4, RET, PRRT2, OOEP, SLC2A1, CNOT3, GJA8, NR2F1, AKT3, KCNB1, OTC, DNAH5, FGD1, KDM2B, TMED1, COL9A2, GUCA1B, DPF2, ASXL1, FOXG1, MTM1, CLCN2, KAT6A, C12orf57, OTUD5, NSD1, PHOX2B, RBCK1, SMC1A, PAX6, NLRP12, FRMD7, GPC3, KCND3, FLNC, ADGRV1, DYNC1H1, CDKL5, PTCHD1, PIK3R1, PIEZO2, WT1, SLC16A2, SGSH, TBC1D24, GJA1, HDAC8, MYCN, ABCG5, MTPAP, PIEZO1, STING1, TOR1AIP1, SALL4, ZBTB18, NRXN2, DSCAM, KIAA0586, PITX2, IKBKE, GATA2, FLNA, TBX5, NKX2-1, RUNX2, CSPP1, MEN1, BRCA1, WDR45, GNAS, HYCC1, PAX9, MECOM, WAC, MAGEL2, ASPM, IGLL1, ALPL, BMPR2, MTRFR, ST3GAL5, ALMS1, KIF5C, SCN1B, UPF1, ARF1, NCOR1, ABCA12, PKD1, ADAM10, CLN8, KMT2B, CNOT2, MED13L, PACS1, VHL, NAGLU, VPS13B, AUTS2, CPOX, BTK, ACE, PDHA1, TRRAP, KRT14, USP9X, DDX3X, KMT2C, CASK, KIAA0753, SPR, BRWD3, MYH7, MITF, RYR3, PPP2R1A, CAPN3, MSH2, TNFRSF1A, SIN3A, USH2A, DYRK1A, FGFR2, GNPTAB, PPP1CB, KIF11, NALCN, STXBP1, TGFBR2, CDK13, TRMT1, SPTBN2, CACNA1A, CLCNKB, KDM6A, LRP5, MAP2K2, MT-ATP6, PHKA2, ASPA, HNRNPU, PHF6, SOS1, CHD4, KCNQ1, SLAIN2, GATAD2B, NIPBL, COL4A4, FBN1, DNAH1, GRIA2, NFIA, FLNB, EXT1, SRCAP, PKP2, TRPV4, SOX2, ACTG1, F2, KAT6B, OFD1, SPINK1, RAD21, RAC1, RNF213, COL3A1, IRF2BPL, MKKS, CDK8, ZEB2, NOTCH2, FBN2, WASF1, PURA, SYNE1, PORCN, HRAS, ZBTB20, SMPD4, B4GALNT1, TCF20, EP300, NPR2, ATP7B, TUBB4A, HSPG2, FBXL4, TNFAIP3, KLHL40, TPM2, FOXP1, IGSF1, MPV17, EXT2, UNC13D, GRIA3, DMD, SLCO2A1, EDARADD, STAG1, RECQL4, CHRDL1, MYL2, UBE3A, SZT2, DLG3, IQSEC2, DDX59, TUBA1A, RHOBTB2, WAS, GLB1, GFAP, MIEF2, COL6A1, FGFR3, RBM42, HNF1A, BPTF, KCNQ3, CHST3, SLC34A3, PCNT, SPTAN1, GNAO1, MEIS2, MYH6, MYH10, ANKH, H1-4, EHMT1, ERF, CHRNB2, SHOC2, BBS10, MCM8, ERCC2, PLP1, ABCG8, ZDHHC9, KARS1, ADNP, RPL13, CLTC, DHX30, IFT172, TBL1XR1, CEP152, DNMT1, GRHL2, ALG9, CDKN1C, MEF2C, VIPAS39, TYR, POMT2, PACS2, ARF3, OPHN1, MYBPC3, SHANK3, SCN2A, KCNK9, SLC9A6, KCNT1, STAG2, ANK1, TWIST1, EFNB1, PHEX, UBE2A, RP1L1, MAP2K1, ZIC1, RNPC3, KIF21A, SASH1, CUL4B, PYGM, NRAS, CHRNG, WDFY3, CTRC, CSF1R, GABRB3, SCN5A, ALDH7A1, PTPN11, LIG3, PDHX, SATB2, FAS, UBAP1, ACTA2, KIF1A, CANT1, PIK3CA, ENG
Column: 10038_2022_1025_MOESM1_ESM.docx-0-gene
Caption: along with 41 aberrated genes were identified in the IRUD (Fig. 4, Supplementary Table **2**)  List of genes and number of novel and known pathogenic variants

Genes (17): RRAS2, ITSN2, SMCHD1, CDK19, CDC42, AFF3, PIGG, YY1, OTUD7A, GALM, PRR12, MECOM, TOE1, LSR, SON, NSF, CNOT2
Column: 10038_2022_1025_MOESM2_ESM.docx-0-Gene
Caption: Novel genes and phenotypes

Genes (7): TUBA1A, KLF11, SEC24D, WDR45, MECP2, IFT172, GNAI3
Column: 10038_2022_1025_MOESM2_ESM.docx-2-Gene
Caption: Novel genes and phenotypes

Paper: PMC9402437
